Source: Rummagene, which extracts columns of genes from supplementary tables. Genes are given as human symbols even where the study used another organism, and not in the table's order.

Genes (15): ACTB, CFB, GAPDH, IFIH1, IFIT3, IFITM1, IRF7, IRF9, MX1, PARP9, ROCK1, STAT1, TRIM31, TRIM40, XAF1
Column: 41467_2023_36424_MOESM5_ESM.xlsx-3_RT-qPCR_primers-Name
Caption: Primary antibodies used: anti-Myc (Cell Signaling Technology (CST), #**2**  Supplementary Data 2

Genes (64): APOL1, BCAS1, BLOC1S2, CFB, CLDN2, CNTF, DCAF5, DDX60, DPP4, DTX3L, EGLN3, EIF4EBP1, ELF1, ELF2, GCOM1, GPR75-ASB3, HEPACAM2, HERC6, HLA-G, HSH2D, IFI44, IFI44L, IFIH1, IFIT1, IFIT3, IFIT5, IFITM1, IFITM3, IL6ST, IRF7, IRF9, ISG15, KLF10, KRT17, LSM4, LY75-CD302, MRPS27, MT1X, MTPN, MX1, MX2, NPHP3, OAS1, OAS2, OAS3, PARP14, PARP9, PIK3AP1, PIP4K2C, POLE3, PRCP, SAMD9, SAMHD1, SMPD3, STAT1, TM2D3, TMEM38A, TPPP, TRIM40, TUBA4A, TUBB, UBE2L6, USP18, XAF1
Column: 41467_2023_36424_MOESM4_ESM.xlsx-Fig_1g-Gene_Symbol
Caption: variation in the size and shape of crypts in the UC colon biopsy (Fig. **1**)  Supplementary Data 1

Genes (64): ANXA13, APOL6, BAGE4, BIRC3, BST2, CCDC68, CFB, CMPK2, CXCL11, DDX60, DDX60L, DTX3L, EIF2AK2, GBP4, HELZ2, HERC6, IFI27, IFI44, IFI44L, IFI6, IFIH1, IFIT1, IFIT2, IFIT3, IFIT5, IFITM1, IL1RN, IRF7, IRF9, ISG15, LAMP3, MMP13, MX1, MX2, NR0B2, OAS1, OAS2, OAS3, OASL, OR2M7, PARP12, PARP14, PARP9, PHF11, PLSCR1, RIGI, RNF213, RSAD2, SAMD9, SAMD9L, SAMHD1, SHFL, SP100, SP110, STAT1, TAP1, TLR3, TMEM140, TNFSF10, TRANK1, TRIM14, TRIM40, USP18, XAF1
Column: 41467_2023_36424_MOESM4_ESM.xlsx-Supplementary_Fig_1c-Gene
Caption: variation in the size and shape of crypts in the UC colon biopsy (Fig. **1**)  Supplementary Data 1

Genes (9): ACTB, ALB, GABARAPL1, GABARAPL2, IL7R, MAP1LC3A, MAP1LC3B, SLC2A4, VCL
Column: 41467_2023_36424_MOESM4_ESM.xlsx-Supplementary_Fig_1d-PPI_Hub_Proteins_list
Caption: variation in the size and shape of crypts in the UC colon biopsy (Fig. **1**)  Supplementary Data 1

Paper: PMC9908899
